Paper: PMC9442353
Source: Rummagene, which extracts columns of genes from supplementary tables. Genes are given as human symbols even where the study used another organism, and not in the table's order.

Column: Table7.XLSX-36SelecNames-Gene_Symbol
Caption: Click here for additional data file
Genes (28): STK40 MIGA1 RHOT1 LTBP2 IRF2BPL LRRC4 AASDHPPT RELA HLTF WHAMM MARCHF9 ALG6 VPS26A CCNH CCL1 NFKBIE FRA10AC1 ARMC1 ETAA1 RPAP3 TMEM167A SH3RF3 NFIC ST3GAL6 CSF1 AK6 SNAP29 VMA21

Column: Table5.XLSX-Sheet1-symbol
Caption: Click here for additional data file
Genes (185): AGO4 TBX2 KIFAP3 HLTF TJP2 PPIP5K2 ORMDL1 PPP3CB SDHD HSF2 SLC39A3 SMNDC1 DUS4L DENND10 HNRNPR ADPRM SRSF1 ST3GAL6 TASOR TERF1 XPA CBX3 TCP11L1 PCNA TRDMT1 SEC62 ZNF484 TAF1B TPRKB TMEM68 ZNF638 LRRCC1 ENOPH1 DHX29 LIN7C PDP1 DYNC1LI1 ITPKB COG5 ZNF568 LAMTOR3 CLTRN RBM48 IPO8 FAM171B GRIN2D CUL2 BBIP1 PHTF2 ARMC1 GRSF1 POLR2B N4BP2 FMO5 DNAJC10 FAM151B SLF1 C1D VMA21 CGRRF1 MIGA1 AP1AR IARS2 ORC5 IFT88 PMS1 ZNF705A PIGB SMC3 LRRC34 NIBAN2 BET1 RPE NFIC PTPN4 ARMCX1 RMI1 RBBP4 NAA30 GPC1 SLC25A51 IRF2BPL MARCHF9 CD302 TMT1A RFLNB STK40 RHOT1 SF3B1 BBS5 CEP170 ZFP2 SMAD5 MICU2 PRX FRA10AC1 RAB29 DYNLT3 TMEM126B TBC1D10A TMEM135 DCUN1D4 RPAP3 ANKRD29 SUB1 HNRNPA2B1 CCNC SCFD1 FBXL5 TSPAN3 SNAP29 LTBP2 SP2 MTERF2 UBA6 BRMS1L EFNA5 PLAA THOC1 PURA EMC2 CFAP97 VPS26A MAP1LC3B ZNF277 SUZ12 RCN2 PSIP1 FAM174A OCIAD1 ETAA1 SLC24A5 CHMP2B SCOC TMEM167A OGN CEBPZOS PRPF39 AK6 SNX4 N4BP2L2 CDC37L1 ERCC6L2 TBCEL SIGLEC10 CCNH GUF1 PRPF38A RTCA HCFC2 AASDHPPT DIS3 NFKBIE SEC22A EFCAB7 USP16 EMILIN3 CSE1L ATP23 MORF4L2 ETFRF1 ARPP19 AMN1 PCGF6 NBDY UBE3A RELA TMPO RRAGB GKAP1 ZBTB7B GLO1 LZTS1 CCL1 ZNF639 UGGT2 LGALSL CCDC112 ALG6 CEP120 CUL4B HPS6 PAPOLA SELENOP GPX8
